Paper: PMC10669115
Gene lists read by software from the paper's tables and supplementary files (Rummagene). Names were converted to human gene symbols, whatever the organism studied; row order is not kept.

Column: biomolecules-13-01590.nxml--Targeted_Histone-Modifying_Enzymes
Caption: 1 gene, leading to the accumulation of active acetylated histone H4 and increased apoptosis (**Table 4**)  MicroRNA-Mediated Modulation of Histone-Modifying Enzymes and Their Implications on Chromatin Modifications and Gene ExpressionEZH2SUZ12, BMI1HDAC9HDAC1HDAC6SUZ12BMI1
Genes (6): BMI1 EZH2 HDAC1 HDAC6 HDAC9 SUZ12
